Paper: PMC12232632
Source: Rummagene, which extracts columns of genes from supplementary tables. Genes are given as human symbols even where the study used another organism, and not in the table's order.

Column: 13075_2025_3602_MOESM6_ESM.docx-3-Grade
Genes (5): BAG6, C6orf47, CLIC1, GPANK1, PRB3
